Gene lists read by software from the paper's tables and supplementary files (Rummagene). Names were converted to human gene symbols, whatever the organism studied; row order is not kept.

Genes (15): ABO, ARAP1, CRYL1, EEF1AKMT2, IRS1, ITIH4, KCNJ11, NCR3LG1, NEK4, PPARG, SLC38A11, STIMATE, SYN2, TH, UGGT2
Column: DataSheet1.docx-2-Gene
Caption: comprehensive database to interrogate the physical and regulatory interactions between loci, located in cis (<**1**)  Click here for additional data file

Genes (5): ARAP1, CPS1, FTO, MTNR1B, TCF7L2
Column: DataSheet1.docx-3-Mapped_Genes
Caption: comprehensive database to interrogate the physical and regulatory interactions between loci, located in cis (<**1**)  Click here for additional data file

Genes (6): GCKR, IRS1, LYPLAL1, MAP3K19, PEPD, TET2
Column: DataSheet1.docx-5-Reported_Gene
Caption: comprehensive database to interrogate the physical and regulatory interactions between loci, located in cis (<**1**)  Click here for additional data file

Genes (12): CTSS, DLG4, FADS1, JAZF1, NPC1, PKD2L1, PON2, RNH1, RPTOR, SBK1, SCARB2, TMEM175
Column: fgene-08-00150.nxml--GWAS-mapped_gene
Caption: strong linkage and located on the same restriction enzyme fragment were not separable using CoDeS**3**  Effects of spatial eQTL SNPs on genes involved in lipid metabolism (IPA knowledgebase) that are expressed (RPKM > 1.0) in subcutaneous and visceral adipose, skeletal muscles, and pancreasACADVLCLDN7FADS1FDX1IDUAIRS1PLEKHA1PON2JAZF1DGKQCTDNEP1ARNTCTSSHMOX2HRASITGB3NPC1NUDT7PIGVPTDSS2SULT1A1NAAARPTOR

Genes (23): ACADVL, ARNT, CLDN7, CTDNEP1, CTSS, DGKQ, FADS1, FDX1, HMOX2, HRAS, IDUA, IRS1, ITGB3, JAZF1, NAAA, NPC1, NUDT7, PIGV, PLEKHA1, PON2, PTDSS2, RPTOR, SULT1A1
Column: fgene-08-00150.nxml--CoDeS3D-mapped_gene

Paper: PMC5645506
